Gene lists read by software from the paper's tables and supplementary files (Rummagene). Names were converted to human gene symbols, whatever the organism studied; row order is not kept.

Genes (6): TPP1, CLN3, CLN5, CLN8, CLN6, PPT1
Column: v1.xml-Table_1-Gene; v1.xml-Table_1-Protein; v1.xml-Table_2-Gene

Paper: PMC4120758
